Paper: PMC8261504 (part 29 of 183)
Source: Rummagene, which extracts columns of genes from supplementary tables. Genes are given as human symbols even where the study used another organism, and not in the table's order.

Column: ADVS-8-2101458-s013.xlsx-S_Table_8_3_GSE21032-Unnamed_44
Caption: Supporting Table 8.3  Click here for additional data file
Genes (1889): AAMP, ABCA1, ABCC1, ABCC3, ABCC8, ABCE1, ABCG1, ABHD1, ABHD2, ACAA1, ACACA, ACACB, ACHE, ACKR3, ACOT9, ACP3, ACSL1, ACTC1, ACTN1, ACTR3, ACVR2A, ADAM9, ADAMTS3, ADAMTS4, ADCY1, ADCY4, ADCY7, ADCY9, ADGRE1, ADH1C, ADORA2A, ADPGK, ADRA2A, AFAP1L2, AGAP2, AGO2, AGPS, AGRN, AGT, AGTRAP, AGXT, AIF1, AIMP2, AJAP1, AKAP9, AKNA, AKR1A1, AKT1, AKT3, ALCAM, ALDH18A1, ALDH1A1, ALDH1A2, ALDH1A3, ALDH1B1, ALDH1L1, ALDH5A1, ALDH7A1, ALG11, ALOX12B, AMPD2, AMPH, AMZ2, ANG, ANKRD54, ANLN, ANP32E, ANXA11, ANXA13, ANXA2, ANXA5, AOAH, AP3M2, APBB2, APC, APIP, APLP2, APOA1, APP, AQR, ARAP1, ARCN1, ARF1, ARF6, ARHGAP1, ARHGAP19, ARHGAP24, ARHGAP4, ARHGEF11, ARHGEF7, ARID1A, ARID5B, ARK2N, ARL3, ARL6IP1, ARMCX1, ARNT, ARPC1B, ARPC2, ARRB1, ARRDC3, ARSG, ART3, ASAH1, ASPN, ASXL1, ATF3, ATF5, ATP13A2, ATP1A1, ATP1A3, ATP1B3, ATP2A1, ATP2A3, ATP5F1A, ATP5MC3, ATP5PF, ATP6V0C, ATP6V0D2, ATP6V1A, ATXN1L, ATXN3, AUTS2, B2M, B3GALNT1, B3GNT8, B4GALNT1, B4GALT1, BAALC, BAG2, BAG5, BAMBI, BARX1, BASP1, BAX, BCAP29, BCAR1, BCAS2, BCAT1, BCL10, BCL2L11, BCL3, BCL6, BCL6B, BCO1, BET1, BEX3, BHLHE40, BICDL1, BIN2, BIRC2, BIRC3, BIRC5, BLK, BLM, BLMH, BLNK, BLOC1S4, BLTP2, BMI1, BMP4, BMP6, BOD1L1, BORCS8, BPTF, BRCA2, BRD3, BRK1, BTF3, BTG1, BTN2A2, BYSL, C19orf33, C1QC, C1orf115, C1orf56, C3, C3AR1, C4A, C4BPA, C5orf34, C9, CABIN1, CACNA1C, CACYBP, CADM1, CALCR, CALHM2, CALN1, CALR, CAMK2A, CAMK2B, CAMKK1, CAMSAP1, CAPN3, CARD18, CARTPT, CASP2, CASP4, CASP7, CASP8, CASP9, CATSPER2, CAV1, CAVIN2, CBL, CBR3, CBX5, CCDC146, CCK, CCL13, CCL15, CCL17, CCL19, CCL2, CCL23, CCL3, CCL4, CCL5, CCL7, CCN1, CCN2, CCNB2, CCND1, CCND2, CCNF, CCNG1, CCNK, CCNT2, CCR5, CCT3, CD14, CD151, CD200, CD22, CD24, CD247, CD28, CD36, CD37, CD3E, CD40, CD47, CD53, CD55, CD80, CD81, CD9, CD93, CDA, CDC123, CDC14A, CDC25B, CDC27, CDC34, CDC40, CDC42BPA, CDC42EP3, CDC6, CDC7, CDCA5, CDCA7L, CDH1, CDIP1, CDK1, CDK10, CDK17, CDKL5, CDKN1A, CDKN1C, CDKN2A, CDKN2C, CDKN3, CDR2, CDS1, CEBPB, CEBPD, CELSR2, CENPA, CENPB, CENPF, CENPH, CENPK, CEP72, CES3, CFAP206, CFH, CFL1, CFL2, CFLAR, CGRRF1, CHAF1B, CHD8, CHEK1, CHKA, CHP2, CHPF2, CHRD, CHRNA1, CIBAR2, CIITA, CITED2, CKAP2, CKAP5, CKMT1B, CKS1B, CLCA2, CLCN3, CLCN5, CLDN15, CLDN22, CLDN7, CLEC14A, CLEC2B, CLEC2D, CLEC6A, CLSTN2, CMBL, CMC4, CNMD, CNN3, CNRIP1, CNTRL, COA8, COL11A1, COL18A1, COL24A1, COL2A1, COL3A1, COL4A5, COL5A2, COL6A2, COL6A3, COL9A2, COL9A3, COLEC11, COPZ2, COQ8A, COX5B, COX7A2L, COX7B, COXFA4, COXFA4L3, CP, CPA1, CPEB1, CPEB2, CPNE3, CPNE6, CPPED1, CPS1, CPT2, CR1, CREB1, CRHBP, CRIP2, CRTAM, CRTC1, CRYAB, CRYL1, CSF1, CSF3, CSGALNACT1, CSNK1D, CST6, CTCF, CTDNEP1, CTDSPL, CTH, CTNNB1, CTNND1, CTPS2, CTRB1, CTRC, CTSB, CTSE, CTSK, CTSL, CTSS, CTSZ, CXCL1, CXCL10, CXCL11, CXCL12, CXCR4, CYB5A, CYBB, CYP19A1, CYP1B1, CYP2B6, CYP2C18, CYP2R1, CYP4A11, CYP4F8, CYP51A1, CYRIB, CYTH1, DAB2IP, DAPK3, DAXX, DBF4, DBF4B, DBI, DBN1, DCLRE1A, DCN, DCP1A, DCT, DCTN1, DDB1, DDB2, DDHD1, DDX20, DDX39A, DDX3Y, DDX54, DEDD2, DEFA3, DEFA4, DEFA5, DEFB106B, DEFB131A, DENND1B, DERL1, DESI1, DFFB, DGAT1, DGKA, DGKK, DGKZ, DGUOK, DHFR, DHPS, DHRS13, DHRS2, DHRS3, DIAPH3, DIO1, DIPK1A, DKK2, DLG3, DLGAP5, DLX2, DMD, DMGDH, DMRT2, DMTF1, DMXL2, DNAJB1, DNAJB6, DNAJC8, DNM1, DNMT1, DOCK4, DOCK9, DOK7, DPF1, DRAM1, DRD1, DRD4, DSP, DST, DTD1, DTYMK, DUSP1, DUSP4, DUSP6, DVL1, DVL2, DYNC1I1, DYRK1A, E2F2, E2F8, EARS2, EBNA1BP2, ECH1, EDC3, EDN2, EDNRA, EEF1A2, EEF1G, EEF2, EFCAB14, EFHD1, EFNA1, EFNA3, EFNB2, EFNB3, EGF, EGFL6, EGFR, EGR1, EGR4, EHMT2, EIF1, EIF2AK2, EIF2B1, EIF2B5, EIF2S1, EIF3F, EIF4EBP2, ELAVL1, ELL2, ELN, ELOC, ELOVL6, EMC9, EML2, EMP1, EMP3, EMX2, ENAH, ENG, ENOSF1, ENPP1, ENPP2, ENTPD4, ENY2, EPB41, EPB41L1, EPCAM, EPHA2, EPHA4, EPHA7, EPHB2, ERBB2, ERBB3, ERCC1, ERG, ERICH1, ERO1A, ESR1, ETFA, ETNPPL, ETV3, ETV6, EXOSC4, EXOSC7, EYA1, EYA3, EZH2, EZR, F10, F13A1, F2, F2RL1, F2RL2, F3, F5, FABP1, FABP4, FABP5, FADS1, FAIM2, FAM110A, FAM193A, FAM234A, FAM3C, FAM78A, FANCG, FANCI, FARP1, FAS, FASN, FAT1, FBLN2, FBP1, FBRS, FBXO9, FCGR1A, FCGRT, FCMR, FDFT1, FGA, FGD3, FGD4, FGF10, FGF19, FGFBP3, FGFR4, FHIT, FHL2, FKBP1A, FKBP4, FKBP5, FLNB, FLT1, FLT3LG, FMO3, FMO5, FNBP4, FOLR1, FOS, FOSL1, FOXF2, FOXH1, FOXJ1, FOXM1, FOXN2, FOXO1, FOXO3, FOXO4, FRK, FRY, FRYL, FTSJ1, FTSJ3, FUBP1, FUS, FUT9, FXN, FZD4, FZD5, FZD6, FZD7, G3BP2, GAB1, GABARAPL2, GABRP, GAD2, GADD45G, GALK2, GAR1, GAS2L1, GATA3, GATA4, GBA1, GBE1, GBF1, GBP1, GBP2, GCG, GCH1, GCNT1, GDF15, GDNF, GDPD2, GEM, GEMIN7, GFAP, GFPT1, GFRA1, GGH, GGTA1, GINS1, GLB1, GLDC, GLI2, GLO1, GLRX, GLUL, GM2A, GMPS, GNA11, GNAI2, GNAO1, GNAS, GNB1, GNG10, GNG12, GNG2, GNG3, GNGT1, GNS, GOLGA1, GOLGA8A, GPC6, GPR137B, GPR146, GPR15LG, GPR171, GPR65, GPRC5A, GPRIN2, GPT2, GRAMD1C, GRB10, GRB14, GRB2, GREB1, GRIN1, GRINA, GRIP1, GRM7, GRN, GRSF1, GSAP, GSE1, GSK3B, GSPT2, GSTA4, GTF2A2, GTF2H1, GTF2H3, GTF3C2, GTSE1, GTSF1, GYS1, H1-1, H1-2, H2AC16, H2AC4, H2AX, H2AZ1, H3-3B, H3C10, H4C1, H6PD, HAAO, HAL, HAND1, HAT1, HAUS1, HBA2, HCFC1, HDC, HDDC3, HDLBP, HECTD2, HELLS, HEPH, HERC5, HES1, HEXA, HEXB, HEY1, HLA-C, HLA-DMA, HLA-DOB, HLA-DQA1, HLA-DQA2, HLA-DQB1, HLA-DRB1, HLA-DRB3, HLA-DRB4, HMGA2, HMGCS2, HMGN1, HMGXB4, HMMR, HNRNPA1, HNRNPDL, HNRNPK, HNRNPU, HOMER1, HOMER2, HOMER3, HOXA4, HOXB3, HOXB9, HOXD1, HOXD9, HRH1, HS3ST5, HSD17B2, HSD3B7, HSDL2, HSF5, HSP90AB1, HSP90B1, HSPA13, HSPA1L, HSPA4L, HSPB1, HSPE1, HUWE1, IAPP, IARS2, IBSP, ICAM1, ICAM2, ICE1, ID2, ID3, IDH2, IDH3B, IER2, IER3, IER5, IFIH1, IFIT1, IFIT3, IFNA14, IFNA21, IFNAR1, IFT70A, IGF1, IGF1R, IGF2R, IGFBP2, IKBKG, IL10, IL11, IL12RB2, IL13RA1, IL15, IL15RA, IL16, IL1R1, IL20RB, IL32, IL3RA, IL4R, IL6, IL6ST, ILF2, IMP4, IMPA2, IMPDH1, IMPDH2, INPP1, INPP5J, INPP5K, INSR, IPO5, IQCC, IQGAP1, IRAK1, IRAK4, IRF1, IRF2, IRF6, IRF7, IRF8, IRS2, ISG15, ITGA3, ITGA9, ITGAM, ITGAV, ITGAX, ITGB2, ITGB3, ITGB3BP, ITGB4, ITIH5, ITLN1, ITPKA, ITPKB, ITPR1, ITPR3, IZUMO4, JAG1, JAG2, JAK1, JAK2, JAK3, JAML, JARID2, JCAD, JMJD1C, JUN, JUNB, KANSL1, KCNAB1, KCNB1, KCNH7, KCNJ8, KCNK3, KCNK5, KCNMA1, KCNN3, KCNQ1, KCTD2, KDM4B, KDM5B, KHDC1L, KHK, KHSRP, KIAA1549L, KIF14, KIF1B, KIF20A, KIF2C, KIF3B, KIF5B, KIR2DS2, KL, KLF6, KLF9, KLHDC1, KLHL2, KLHL24, KLHL25, KLHL6, KLHL9, KLK3, KLK6, KLK7, KLRC2, KMT2C, KPNA1, KPNA2, KPNB1, KRT13, KRT17, KRT18, KRT19, KRT6A, KRTAP13-1, KRTAP5-8, KYNU, L1CAM, LACC1, LAMA4, LAMP3, LAMTOR2, LANCL1, LAPTM4A, LARGE2, LARP4, LARP6, LATS1, LCE3E, LCLAT1, LCMT1, LCN2, LCOR, LCP1, LCP2, LDHA, LDLR, LGALS3, LGALS3BP, LGALS9, LGALSL, LGMN, LHFPL2, LIG1, LILRA4, LILRB4, LIMA1, LIMD2, LIMS1, LIPC, LITAF, LIX1, LMO2, LMO4, LPIN2, LPP, LRP10, LRP4, LRP5, LRRC26, LSG1, LSM4, LST1, LTAP1, LUM, LUZP4, LXN, LY6E, LYL1, LYN, LZTFL1, MAD2L1, MAF, MAGEA3, MAGEA4, MAL, MAML2, MAN1A1, MAN2A1, MANF, MAP2, MAP2K2, MAP2K3, MAP2K4, MAP2K6, MAP2K7, MAP3K20, MAP3K8, MAP3K9, MAP9, MAPK1, MAPK11, MAPK14, MAPK3, MAPK8, MAPKAP1, MARCKS, MARCKSL1, MATN4, MATR3, MB21D2, MBD2, MBOAT1, MCM3, MCM4, MCM7, MCTP1, MDM2, MECOM, MED12, MED17, MED28, MED4, MEGF6, MELK, MESD, MEST, METAP2, MFAP1, MFAP4, MFNG, MGAT4A, MGST2, MICAL1, MIOS, MIS18BP1, MKI67, MKRN3, MLC1, MLH1, MLST8, MMD, MMP1, MMP13, MMP14, MMP3, MMP9, MND1, MNDA, MOAP1, MOB1A, MOB1B, MOGS, MON1B, MOSPD1, MPZL2, MRE11, MRPL13, MRPL2, MRPL36, MRPL9, MRPS18B, MSH6, MSX2, MT-ATP6, MTCL1, MTF1, MTG2, MTHFD2, MTM1, MTMR6, MTUS1, MTX1, MUC13, MUC4, MX2, MXD1, MXD3, MYB, MYBL2, MYC, MYD88, MYEF2, MYH6, MYL2, MYNN, MYRF, MZT2A, N4BP2, NAA38, NAB1, NANOG, NARS1, NARS2, NASP, NCDN, NCK1, NDRG2, NDUFA3, NDUFA7, NDUFA8, NDUFAB1, NDUFB10, NDUFB2, NEFL, NEFM, NEK2, NELL1, NET1, NEU1, NEUROD1, NEUROG2, NF1, NFATC1, NFATC3, NFIB, NFKB1, NFKBIA, NFKBID, NFKBIE, NFKBIL1, NFYA, NFYC, NGFR, NID1, NINJ1, NIPAL3, NKAIN1, NLRX1, NMD3, NMS, NOG, NONO, NOP2, NOP56, NOSIP, NOTCH2, NOVA2, NPRL2, NPRL3, NPTN, NPTX1, NQO1, NR2E1, NR2F1, NR4A1, NR4A2, NRAS, NREP, NRG2, NRGN, NSD1, NSD3, NSL1, NSUN6, NTN4, NTRK3, NUCB2, NUDT11, NUDT12, NUF2, NUP133, NUP205, NUP43, NUP54, NUP58, NUP88, NUSAP1, NXPE3, OAS2, OAT, OBSCN, OCA2, ODC1, OGN, OIP5, OLFM4, OMG, OPA1, OPCML, OPRM1, OR2T34, OR5J2, OR5K4, ORM1, ORM2, OS9, OSBPL11, OSGEPL1, OSMR, OTOP1, OTUD3, P2RX1, P2RX5, P4HA2, PABPN1, PACRGL, PAH, PAIP1, PAK1, PAPLN, PAPPA, PAQR3, PAQR5, PARD6B, PAX8, PBK, PBX3, PBXIP1, PCDH1, PCDH8, PCDHA4, PCLAF, PCNP, PCNT, PCOLCE2, PCSK7, PCSK9, PDAP1, PDCD5, PDE1B, PDE6A, PDE6C, PDE7A, PDGFB, PDGFRA, PDLIM1, PDPK1, PDRG1, PDZRN4, PEMT, PENK, PEX1, PEX11B, PEX5, PFKFB3, PFKFB4, PFKP, PGAM2, PGM2, PGR, PHACTR4, PHKA1, PHKA2, PHLDA1, PI3, PIAS4, PIK3C2B, PIK3CD, PIK3CG, PIK3R1, PIK3R3, PIK3R4, PIK3R5, PIM1, PIN1, PIP, PIP4K2A, PIP4K2B, PIP4P1, PIPOX, PITPNB, PKDCC, PKIA, PKLR, PKM, PKMYT1, PKP2, PKP3, PLA2G12A, PLA2G2F, PLAC8, PLAGL1, PLAGL2, PLAUR, PLB1, PLCB1, PLCB4, PLD4, PLG, PLIN2, PLK1, PLK2, PLK4, PLOD2, PLPP3, PMAIP1, PMEL, PMPCA, PNO1, PNPT1, PNRC1, POF1B, POGLUT1, POLA1, POLA2, POLD3, POLD4, POLE, POLE2, POLR1C, POLR1D, POLR2A, POLR2J, POLR2L, POLR3K, PON2, POR, POT1, PP2D1, PPARD, PPARGC1A, PPARGC1B, PPAT, PPCS, PPFIA4, PPFIBP2, PPM1B, PPM1D, PPM1E, PPP1R12A, PPP1R12C, PPP1R1A, PPP2CA, PPP2CB, PPP2R1A, PPP2R1B, PPP2R5A, PPP3CB, PPP4R3B, PPP6R1, PPP6R2, PRB4, PRC1, PRCP, PRDM7, PRDX1, PRKACA, PRKACG, PRKAR1A, PRKAR1B, PRKAR2A, PRKAR2B, PRKCD, PRKCE, PRKCG, PRKCZ, PRL, PROM1, PRPF38B, PRR19, PRSS1, PRUNE1, PRXL2A, PSCA, PSEN2, PSENEN, PSG9, PSMA1, PSMA3, PSMA4, PSMA7, PSMB10, PSMB3, PSMB4, PSMB6, PSMC1, PSMC4, PSMC5, PSMD1, PSMD10, PSMD11, PSMD2, PSMD3, PSMD4, PSMD5, PSMD7, PSMD8, PSMD9, PSME2, PSME3, PSME3IP1, PSMG1, PSRC1, PSTK, PSTPIP2, PTDSS1, PTEN, PTGER3, PTGES, PTGS2, PTHLH, PTK2, PTP4A1, PTPN1, PTPN2, PTPN6, PTPRC, PTPRD, PTPRE, PTPRM, PTPRO, PTPRZ1, PTTG1, PUS1, PXDN, PXMP2, QSOX1, QTRT1, RAB18, RAB1A, RAB27A, RAB2A, RAB4A, RAB5A, RABGAP1L, RABGEF1, RAC1, RACGAP1, RAD51B, RAI14, RAP1GAP2, RAP2A, RAPGEF2, RAPGEF3, RAPH1, RARA, RARRES1, RASA2, RASAL3, RASGRF2, RASGRP1, RASGRP2, RASL10A, RASL11B, RASSF4, RASSF5, RBBP4, RBL2, RBM12, RBMS1, RBP1, RBP4, RCAN1, RCL1, REC114, RECQL4, REEP5, REL, RELA, RELB, RET, RETREG3, REV1, RFC3, RFC4, RFK, RFNG, RFWD3, RGCC, RGS13, RGS16, RGS2, RGS4, RGS5, RHAG, RHOH, RHOQ, RHOU, RINL, RIPK2, RLF, RNASE1, RNASEH2B, RNASET2, RND3, RNF128, RNF141, RNF149, RNF150, RNF19A, RNF43, RORA, RP2, RPA1, RPA3, RPL10A, RPL13, RPL14, RPL19, RPL22, RPL27, RPL35, RPL36AL, RPL39L, RPL4, RPL41, RPL6, RPL9, RPS14, RPS19, RPS20, RPS29, RPS6KA1, RPS6KA4, RPS6KB1, RPS6KB2, RPS6KC1, RRM1, RRP1B, RRS1, RSKR, RTCA, RTN1, RUNX1, RUNX2, RUNX3, RUVBL2, S100A14, S100A8, S100A9, S100PBP, SACK1D, SAFB, SANBR, SAP30L, SATB1, SCAMP2, SCARA3, SCARB1, SCRG1, SCRN1, SDC1, SDC4, SDCBP, SDHAF3, SEC31A, SEC63, SELENOH, SELENOM, SELENOW, SEMA3B, SEMA4G, SEMA6A, SEPHS1, SERBP1, SERF2, SERPINB13, SERPINB2, SERPINB6, SERPINE1, SERPINE2, SERPINF2, SERPING1, SERTAD1, SF3A3, SF3B1, SFRP1, SGK3, SGO1, SH2D1A, SH2D4A, SH3BP2, SH3BP5, SH3GL1, SH3GL2, SHB, SHC1, SHOX2, SIGIRR, SIKE1, SIN3A, SINHCAF, SIPA1, SIPA1L2, SKIC3, SLBP, SLC12A8, SLC12A9, SLC16A1, SLC16A3, SLC16A4, SLC19A1, SLC1A5, SLC1A6, SLC24A1, SLC25A18, SLC25A24, SLC25A26, SLC25A29, SLC25A36, SLC25A6, SLC27A6, SLC29A2, SLC2A12, SLC2A2, SLC2A3, SLC2A4, SLC2A9, SLC35A1, SLC35B1, SLC38A2, SLC39A14, SLC39A4, SLC39A8, SLC46A1, SLC6A20, SLC6A6, SLC7A11, SLC7A14, SLC7A5, SLC7A6, SLFN12L, SLIRP, SLIT2, SLIT3, SLPI, SMARCA2, SMARCA4, SMARCC2, SMARCE1, SMC2, SMC5, SMG1, SMG6, SMOC2, SMPD1, SMPD3, SMURF1, SNAP25, SNCA, SNN, SNORC, SNRNP40, SNRPB, SNRPD1, SNRPE, SNTB2, SNW1, SNX10, SNX2, SNX9, SOCS1, SOCS3, SOD1, SOD2, SORL1, SOS1, SPAG5, SPANXN1, SPC24, SPC25, SPDEF, SPEF1, SPG21, SPIB, SPIN3, SPINT1, SPIRE1, SPMAP2, SPN, SPOCK1, SPON2, SPR, SPRY2, SPTLC1, SQOR, SRC, SRCIN1, SRD5A1, SREBF1, SREBF2, SRGAP2C, SRM, SRP68, SRPRA, SRSF3, SRSF7, SSBP1, SST, ST6GAL1, ST7, ST8SIA2, ST8SIA3, STAB1, STARD10, STAT1, STAT3, STAT4, STAT5A, STAT5B, STC1, STK11, STK32C, STMN4, STOM, STX8, STXBP1, STXBP5, SUGP2, SULT1A3, SUN1, SUZ12, SV2C, SYBU, SYK, SYNE3, SYT2, SZRD1, SZT2, TAAR8, TACC1, TACSTD2, TAF10, TAGAP, TAL1, TANK, TAS2R14, TBC1D8, TBCC, TBL1X, TCF3, TCF4, TCF7L2, TCIRG1, TCL1A, TCN1, TDP1, TEAD2, TEKTIP1, TENT5B, TERF2, TERT, TFCP2, TFDP2, TFEB, TFF1, TFPI, TFPI2, TGFA, TGFB1I1, TGFB2, TGFBI, TGFBR1, TGFBR2, TGFBR3, TGS1, THBD, THBS2, THBS4, THSD4, TIE1, TIMM23, TIMM23B, TIPARP, TK1, TKT, TLK1, TLR9, TM7SF3, TM9SF3, TMED10, TMEFF1, TMEM138, TMEM178A, TMEM219, TMEM37, TMOD1, TMPO, TMSB10, TMX1, TNF, TNFRSF10D, TNFRSF11B, TNFRSF12A, TNFRSF1A, TNFRSF21, TNFRSF25, TNFSF4, TNIK, TNMD, TNRC6A, TOB1, TOMM20, TOP1, TOP1MT, TOP2A, TOP6BL, TOPORS, TOX3, TP53, TP53RK, TP63, TPBG, TPM4, TPP1, TPT1, TRAF3IP3, TRAFD1, TRAK1, TRAPPC12, TRAPPC2L, TRIM15, TRIM26, TRIM32, TRIM33, TRIM8, TRIP13, TRMT61B, TSC22D1, TSLIG3A, TSPAN1, TSPAN17, TSR2, TTC5, TTF2, TTK, TTR, TUBA1A, TUBA1B, TUBA1C, TUBA3C, TUBB, TUBB2A, TUBB3, TUBGCP4, TUFM, TUG1, TXN, TXNIP, TXNRD2, TYRP1, TYW3, U2AF1, U2SURP, UAP1, UBA6, UBASH3B, UBB, UBE2L3, UBE2QL1, UBE2T, UBQLN1, UBR5, UCHL3, UGCG, UGGT2, UGT1A5, UGT1A6, UGT1A7, UHRF1, UMPS, UNC5C, UNC5CL, UNC5D, UPF3B, UQCRHL, USP1, USP31, VAV2, VCAM1, VCAN, VCL, VDR, VEGFA, VEGFC, VIM, VNN2, VPREB1, VPREB3, VRK1, WARS1, WDR73, WNT3, WNT5A, WSCD1, WWC1, XAF1, XRCC5, XRCC6, YBX1, YBX3, YEATS2, YES1, YPEL5, YWHAB, YWHAG, YWHAZ, YY1, ZAP70, ZBED5, ZBTB17, ZBTB18, ZBTB40, ZBTB43, ZBTB8B, ZDHHC22, ZFAT, ZFP36, ZFP90, ZFR, ZMYND8, ZNF182, ZNF202, ZNF268, ZNF410, ZNF480, ZNF532, ZNF652, ZNF678, ZNF688, ZNHIT3, ZSCAN32, ZWINT

Column: ADVS-8-2101458-s013.xlsx-S_Table_8_3_GSE21032-Unnamed_45
Caption: Supporting Table 8.3  Click here for additional data file
Genes (1851): AARSD1, ABAT, ABCA1, ABCA6, ABCB10, ABCB4, ABCB6, ABCB7, ABCC1, ABCC10, ABCC5, ABCC8, ABHD2, ABHD5, ABLIM1, ABR, ACADVL, ACAP1, ACAT1, ACER3, ACKR1, ACOT13, ACOT7, ACSL5, ACSM2A, ACSS1, ACTN2, ACTR3, ACVR2A, ADAM10, ADAM12, ADAM19, ADAMTS3, ADAMTS4, ADCY1, ADCY8, ADGRG1, ADGRG6, ADGRL2, ADORA1, ADRA2B, AEN, AFP, AGFG1, AGPAT3, AGPAT4, AGR2, AHCY, AHR, AK4, AKIP1, AKR1B1, AKR1C3, AKT1, AKT1S1, AKT2, ALAD, ALB, ALCAM, ALDH1A3, ALPP, ANGPT1, ANGPT2, ANKH, ANKK1, ANLN, ANP32A, ANP32E, ANXA1, ANXA2, ANXA3, ANXA4, AP2B1, AP4E1, APC, APEX1, API5, APLN, APLP2, APOBEC3A, APOBEC3B, APOC1, APOC3, APOC4, APOM, AQP8, ARAF, ARF3, ARF6, ARG1, ARG2, ARHGAP17, ARHGAP35, ARHGAP42, ARHGEF10L, ARHGEF15, ARHGEF2, ARHGEF4, ARID4A, ARID5A, ARL6IP5, ARNT2, ARPC1A, ARPC1B, ARPC2, ARPP19, ARRB1, ARRB2, ARRDC4, ARSJ, AS3MT, ASB6, ASPM, ASPN, ASS1, ASTN2, ASXL1, ATAD2, ATF1, ATF2, ATF3, ATF5, ATIC, ATOX1, ATP1B1, ATP5F1A, ATP5F1C, ATP5F1D, ATP5IF1, ATP5MC3, ATP5MG, ATP6AP1, ATP6V0E1, ATP6V1A, ATP6V1D, ATP6V1F, ATP6V1G1, ATP7B, ATRAID, ATXN10, AURKA, AURKB, AVP, AZGP1, AZIN1, B3GALNT1, B4GALT6, BAD, BAG4, BAP1, BARD1, BASP1, BAZ2B, BCAR3, BCAT1, BCL2, BCL2L11, BCL2L2, BDNF, BEND6, BFAR, BGLAP, BHLHE40, BHLHE41, BIN1, BIRC5, BIVM, BLCAP, BLOC1S1, BLTP2, BMAL2, BMF, BMI1, BMP2, BMPR1B, BMX, BNC2, BPTF, BRMS1L, BST2, BTC, BTK, BTN2A2, BTNL8, BTNL9, BUB1, BUB3, BYSL, C19orf47, C1GALT1, C1QL1, C1QTNF1, C1QTNF6, C4A, C4BPA, C5orf63, C6, C6orf89, C9, C9orf40, CA12, CA2, CA3, CA6, CAB39, CACHD1, CACNA1A, CAD, CADM1, CADM3, CALB1, CALCRL, CALM2, CAMK1D, CAMK2A, CAMK2D, CAMK2G, CAND1, CAPN1, CAPN3, CAPN6, CAPZA2, CARD10, CARD9, CASP1, CASP2, CASP3, CASP4, CASP7, CASP8, CASP9, CASR, CAT, CBR1, CBX6, CCDC125, CCDC150, CCDC152, CCDC198, CCDC80, CCDC85A, CCDC86, CCL14, CCL19, CCL21, CCL5, CCN1, CCN2, CCNA2, CCNB1, CCNB2, CCND1, CCND2, CCND3, CCPG1, CCR6, CCR7, CCRL2, CCT2, CCT6A, CCT7, CD151, CD180, CD24, CD320, CD38, CD4, CD40LG, CD47, CD55, CD6, CD68, CD7, CD74, CD9, CD93, CDC25A, CDC37, CDC45, CDC5L, CDC6, CDCA3, CDH2, CDH6, CDK1, CDK16, CDK2, CDK2AP2, CDK4, CDK5R1, CDK5RAP2, CDK7, CDK8, CDK9, CDKN1A, CDKN1C, CDKN2A, CDV3, CEBPA, CEBPB, CEBPD, CEBPG, CEL, CELF2, CELSR1, CELSR2, CEMIP2, CENPA, CENPB, CENPH, CENPK, CENPM, CENPO, CENPQ, CEP192, CEP250, CEP44, CFD, CFLAR, CGN, CH25H, CHCHD1, CHN1, CHP2, CHST2, CHST7, CHUK, CIDEA, CIDEC, CIRSR, CITED2, CKAP2L, CKMT1B, CKMT2, CLCA2, CLEC17A, CLGN, CLIC4, CLK1, CLK4, CLN5, CLPS, CLSPN, CLSTN3, CLU, CLYBL, CNOT4, CNOT9, CNTN6, COCH, COL13A1, COL15A1, COL16A1, COL18A1, COL1A1, COL1A2, COL2A1, COL3A1, COL6A3, COMP, COMT, COX7A2, COX7A2L, COX7C, CP, CPSF4, CPT1B, CPT1C, CRABP2, CREB1, CREB3L2, CREB5, CREG1, CREM, CRK, CRY2, CRYAB, CSE1L, CSF1, CSF2RB, CSN2, CSN3, CSNK1D, CSNK2A1, CSNK2A2, CSNK2B, CSPG5, CSRNP2, CST7, CTBP2, CTDSP2, CTPS1, CTSC, CTSE, CTSG, CTSH, CTSK, CTSS, CTTN, CUEDC1, CUL1, CUX2, CXCL1, CXCL10, CXCL12, CXCL2, CXCL6, CYB5A, CYBA, CYBRD1, CYCS, CYFIP2, CYP21A2, CYP26B1, CYP2S1, CYP2U1, CYP4A11, CYP4B1, DAB1, DAB2IP, DACT3, DAD1, DAP3, DAPK2, DAXX, DBI, DCAF5, DCN, DDR1, DDR2, DDX19A, DDX27, DDX4, DDX46, DDX50, DDX60, DEF6, DEFA5, DEFB105B, DEGS2, DENND2D, DEPDC5, DGKE, DGKZ, DHFR, DHRS1, DIO1, DLG1, DLGAP5, DLX4, DNAAF10, DNAJB12, DNM1, DNM2, DNM3, DOLK, DPF3, DPM2, DPYSL3, DRAM1, DRC8, DRD5, DST, DTD1, DTNA, DTYMK, DUSP1, DUSP10, DUSP4, DUSP8, DUT, DYNC1I1, DYNC1I2, DYNLL1, DYNLT3, EBF1, ECI2, ECM1, ECM2, ECSIT, ECT2, EDN1, EDN3, EDNRB, EEF1B2, EEF1G, EEF2, EEF2K, EFNA1, EFS, EGLN3, EGR4, EHBP1L1, EHMT1, EID3, EIF2AK1, EIF3B, EIF3G, EIF4E2, EIF4G1, ELAPOR1, ELAVL3, ELAVL4, ELF1, ELK1, ELOB, EMB, ENAH, ENC1, ENDOD1, ENO1, ENO2, ENPP2, ENTPD1, ENTPD5, ENTPD6, ENTPD8, EOMES, EPAS1, EPB41L2, EPB41L4B, EPCAM, EPHB3, EPHB4, EPHB6, ERBB3, ERCC5, ERCC6L, ERICH3, ERO1A, ERO1B, ERRFI1, ESRP2, ETS1, ETS2, EVC, EVI2A, EVI5, EXOSC2, EXOSC5, EXT1, EYA3, EZH2, F11R, F12, F2R, F2RL2, F9, FA2H, FAAH, FABP7, FADD, FADS1, FADS2, FAM120A, FAM13A, FAM171A1, FAM171B, FAM193A, FAM221A, FAM234A, FAM3C, FAM90A1, FANCA, FANCI, FAR1, FAS, FASLG, FBLN2, FBN2, FBP2, FBXL5, FBXO5, FCGR2B, FCMR, FDFT1, FDPS, FDXACB1, FDXR, FEM1B, FEN1, FERMT2, FGD3, FGF18, FGF19, FGF2, FGF8, FGFR1, FGFR2, FGFR3, FGR, FH, FKBP11, FKBP4, FKBP5, FKBP9, FLNC, FLOT1, FN3KRP, FOS, FOSL1, FOXA1, FOXC1, FOXK2, FOXN1, FOXO1, FOXO3, FOXO4, FOXP1, FPGT, FPR3, FREM2, FRMD4A, FRMD4B, FRYL, FRZB, FSIP1, FSTL1, FXYD2, FYB1, FZD2, FZD6, FZR1, G0S2, G6PD, GABARAP, GABARAPL1, GABBR1, GABRA5, GABRB3, GADD45A, GADD45B, GAK, GALNT11, GALNT15, GALR2, GALT, GART, GAS1, GAS2L3, GATA6, GATM, GBA1, GBP1, GBP2, GCAT, GCGR, GCH1, GCLM, GCN1, GDI1, GEMIN6, GFI1, GFUS, GGCX, GH1, GJD2, GLCCI1, GLG1, GLIPR2, GLRB, GLRX3, GLS, GLT8D2, GNAI1, GNAI2, GNAI3, GNAO1, GNAS, GNAZ, GNB2, GNB3, GNE, GNG8, GNGT1, GNGT2, GNLY, GNRHR, GNS, GOPC, GOSR1, GOT2, GPC1, GPC4, GPD2, GPHN, GPR12, GPR171, GPR180, GPR183, GPR19, GPR35, GPR65, GPR87, GPRASP1, GPSM2, GPSM3, GPX2, GRAMD2B, GRB2, GRB7, GRHL1, GRHPR, GRIN2D, GRM8, GSC, GSR, GSTA4, GSTM5, GSX1, GTF2A2, GTF2B, GTF2H3, GUCY1B1, GYPC, GZMB, H2AB1, H2AC14, H2AC18, H2AC19, H2AX, H2AZ2, H2BC17, H2BC18, H3-3B, H3C13, H4C15, H4C4, HADHA, HBP1, HCAR3, HDAC8, HELLS, HEXA, HGSNAT, HIC2, HILPDA, HINT1, HLA-DOB, HLA-DQA2, HLA-DQB1, HLA-DRB1, HLCS, HLF, HLTF, HMGA1, HMGB1, HMGN2, HMHB1, HMMR, HMOX1, HNRNPA2B1, HNRNPU, HOOK2, HOXA9, HOXB1, HOXB3, HPD, HPGDS, HRAS, HSD17B8, HSDL2, HSPA1A, HSPA4L, HSPB1, HUS1, ICAM1, ICE2, ICMT, ID2, IDH3A, IFI16, IFI27, IFI44, IFIT1, IFIT3, IFITM2, IFNA16, IFNA6, IFNA8, IFNAR2, IFTAP, IGF1, IGF1R, IGF2BP3, IGFBP2, IGFBP4, IGFBP6, IGLL1, IHH, IKBKB, IKBKG, IKZF1, IL10RA, IL12RB1, IL13RA1, IL18, IL18R1, IL1A, IL1B, IL1R1, IL27RA, IL33R, IL36RN, IL4, IL5RA, IL6R, IL6ST, IMPA1, INCENP, INHBA, INKA2, INPP5B, INPP5D, INSIG1, INSL6, INSR, IP6K1, IRAK2, IREB2, IRF2, IRF8, IRF9, IRS1, ISG20, ITGA11, ITGAE, ITGAM, ITGB1, ITGB4, ITM2A, ITM2B, ITPKA, ITPKB, ITSN1, JAG1, JCHAIN, JMY, JUN, JUNB, JUND, JUP, KALRN, KANK2, KANK3, KANSL1, KAZN, KCNC1, KCNG4, KCNH6, KCNH8, KCNJ11, KCNJ5, KCNS2, KDELR2, KDM2A, KDM3A, KDM5C, KIAA0040, KIF11, KIF14, KIF20A, KIF23, KIF2C, KIF3C, KIF5A, KIFC1, KIR2DL3, KIR3DL1, KLC1, KLC3, KLF1, KLF10, KLF2, KLF3, KLF4, KLF9, KLHDC10, KLHDC2, KLHL26, KLHL41, KLRD1, KLRG1, KLRK1, KMT2A, KNTC1, KPNB1, KRAS, KRT14, KRT18, KRT23, KRT5, KRT7, KYNU, LAMA5, LAMC1, LAMP2, LAMP3, LANCL1, LAPTM4A, LAPTM5, LARP6, LCK, LCP2, LDLR, LDLRAP1, LENG9, LEPROT, LGALS1, LGALS3, LGALS3BP, LGALS9, LGR5, LHB, LIF, LIFR, LIG1, LIG3, LILRB4, LINGO4, LIPC, LNPEP, LOXL2, LPL, LRAT, LRBA, LRRN3, LSM4, LTA, LTB, LTB4R, LUM, LURAP1L, LY6E, LY86, LYPLAL1, LZTFL1, MAD1L1, MAD2L1, MADD, MAF, MAFB, MAGEA1, MAGEA6, MAGEB1, MAGEB2, MAGED4, MAGI1, MALL, MAN2A1, MAP10, MAP2K2, MAP3K1, MAP3K12, MAP3K5, MAP4, MAPK1, MAPK12, MAPK3, MAPKAPK5, MAPT, MARCKS, MARK2, MAST3, MBNL2, MCAM, MCF2, MCFD2, MCL1, MCM4, MCM5, MCM6, MDC1, MED1, MED19, MED20, MEF2A, MEIS2, MERTK, MET, METTL1, METTL3, MFAP3, MFAP5, MGST1, MGST3, MIA2, MIF, MKNK2, MLLT3, MLPH, MMD, MME, MMP11, MMP13, MMP25, MMP7, MMP9, MNAT1, MOAP1, MOSPD3, MPHOSPH6, MPO, MPZ, MRC1, MRE11, MRPL45, MRPS30, MRS2, MRTO4, MS4A6A, MSANTD3, MSH2, MSH4, MSMO1, MT-ATP6, MT1HL1, MT1M, MT1X, MT2A, MTARC2, MTHFD2, MTIF2, MTM1, MTMR11, MTMR3, MUC1, MUC5AC, MVD, MYB, MYBL2, MYBPC2, MYCL, MYL11, MYL4, MYO1E, MYO6, MYOD1, NAA10, NAA38, NAMPT, NASP, NAT1, NAV3, NCAPD2, NCAPG2, NCAPH, NCBP2, NCK1, NCOR1, NDE1, NDRG1, NDRG4, NDUFA1, NDUFA3, NDUFA5, NDUFA9, NDUFS7, NDUFV2, NEK1, NEK2, NELFB, NELFCD, NEU1, NEXMIF, NEXN, NFAT5, NFATC1, NFATC3, NFIA, NFKB1, NFKB2, NFKBIA, NFKBIB, NFKBIE, NFYA, NHLH1, NIPSNAP3A, NISCH, NLRP2, NME1, NME3, NMT2, NOLC1, NOP53, NOP56, NOTCH1, NPAS1, NPC1, NPM1, NPTX1, NPY2R, NR1I2, NR2F2, NR4A1, NR4A2, NR4A3, NR5A1, NRAS, NRBF2, NRG4, NT5DC2, NUB1, NUCB2, NUMA1, NUP133, NUP188, NUP205, NUP210, NUP43, NUP50, NUPR1, NUSAP1, OAS1, OGFOD2, OMD, OR2T10, OR52A1, OSGIN1, OTP, OXCT2, P3H2, PADI3, PAFAH1B2, PAFAH1B3, PAK1, PAK1IP1, PAM, PAQR4, PAQR5, PARD3, PARP2, PATJ, PAX2, PAX6, PBK, PBX2, PBX3, PC, PCDHB11, PCGF3, PCLAF, PCNA, PCOLCE, PCOLCE2, PDCD6IP, PDE10A, PDE11A, PDE1A, PDGFRA, PDIA6, PDZRN4, PEA15, PEF1, PENK, PER1, PER3, PEX2, PFKFB4, PGAM1, PGLYRP2, PGPEP1, PGRMC2, PHACTR1, PHACTR2, PHB1, PHETA2, PHF8, PHGDH, PHKA2, PHKG2, PHLDA1, PHLDA2, PHLPP1, PHLPP2, PHTF2, PIAS1, PIDD1, PIGH, PIK3AP1, PIK3C2G, PIK3CA, PIK3CG, PIK3R1, PIK3R3, PIK3R5, PIK3R6, PIM3, PIN1, PINK1, PIPOX, PKP3, PKP4, PLA2G12A, PLA2G3, PLA2G4A, PLAAT1, PLAAT3, PLAC8, PLAT, PLCB3, PLCG1, PLEKHG3, PLEKHO2, PLIN2, PLOD2, PLPP3, PLSCR1, PLTP, PLXDC1, PLXNB3, PMAIP1, PMF1, PNISR, PNMA1, PNMT, POGK, POGZ, POLR1D, POLR2A, POLR2C, POLR2E, POLR2K, POLR2L, POLR2M, POLR3C, POLR3G, POM121, POSTN, POU2AF1, PPARGC1A, PPIF, PPM1A, PPM1B, PPOX, PPP1CC, PPP1R11, PPP1R12B, PPP1R15A, PPP1R35, PPP2CA, PPP2CB, PPP2R1B, PPP2R3B, PPP2R5B, PPP2R5C, PPP2R5D, PPP3CA, PPWD1, PRDM12, PRDM16, PRDX4, PRDX6, PREB, PRIM1, PRKAA2, PRKACA, PRKACB, PRKAG1, PRKAR1B, PRKAR2B, PRKCB, PRKCG, PRKCI, PRKCQ, PRKDC, PRKG1, PRKX, PRLHR, PRMT1, PRMT5, PRNP, PROK2, PROS1, PRPS2, PRR4, PRR5, PRRC2A, PRRG1, PRTN3, PSG5, PSMA1, PSMA2, PSMA3, PSMA4, PSMA5, PSMB1, PSMB4, PSMB5, PSMC1, PSMC2, PSMC5, PSMC6, PSMD10, PSMD11, PSMD12, PSMD2, PSMD3, PSMD4, PSMD5, PSMD7, PSMD8, PSMD9, PSME1, PSME4, PSPH, PSTPIP2, PTCD2, PTEN, PTGER4, PTHLH, PTK2B, PTMA, PTMS, PTPN13, PTPN4, PTPN5, PTPN6, PTPRK, PTPRO, PTPRR, PUDP, PUS7, PUS7L, PXK, PXMP2, PXYLP1, QPCTL, QPRT, QSOX1, QTMAN, RAB12, RAB1A, RAB20, RAB31, RAB34, RAB5C, RAB6A, RAB7B, RAB9A, RABGAP1, RAC1, RAD23B, RAD50, RAD51AP1, RAD51B, RAF1, RALY, RAMP1, RAP1A, RAPGEF5, RAPGEFL1, RAPH1, RARB, RARRES1, RASGRP3, RASSF3, RASSF5, RASSF7, RAVER2, RBL1, RBM10, RBM26, RBMS1, RBP1, RBPJ, RCBTB2, RCC1, RCC2, RDX, RECK, REL, RELA, RELN, RET, RETREG1, REV3L, RFC4, RFPL3, RFX7, RGS2, RGS20, RHOA, RHOBTB3, RHOD, RHOQ, RINT1, RMDN2, RMI1, RMND5A, RNF125, RNF25, RNF41, RNF43, RNGTT, ROBO2, ROCK1, ROGDI, RORA, RPA2, RPL11, RPL15, RPL22, RPL23A, RPL3, RPL31, RPL36AL, RPL41, RPL5, RPL6, RPL7, RPN2, RPP30, RPS10, RPS13, RPS15, RPS18, RPS21, RPS26, RPS27A, RPS6, RPS6KA1, RPS6KA2, RPS6KA4, RPS6KB2, RPS7, RPS8, RRAS2, RRM1, RRM2, RSAD2, RSRP1, RTL6, RUNX1T1, RUNX2, RUVBL2, RWDD1, RXRB, RYK, S100A10, SACM1L, SAFB2, SAMHD1, SAMSN1, SAP30BP, SAPCD2, SASH3, SAT1, SBF1, SCARB2, SCD, SCGB1A1, SCMH1, SCPEP1, SCUBE2, SCYL3, SDC1, SDC2, SDHB, SEC22A, SEL1L, SELENOT, SELPLG, SEMA3D, SEMA4D, SEMA5A, SERF2, SERPINB6, SERPINE1, SERPINE2, SERPINH1, SF3B3, SF3B5, SFTPA2, SFTPC, SFTPD, SGCD, SGK1, SGPL1, SGSH, SH2B3, SH2D5, SH3PXD2A, SHANK3, SHC1, SHMT1, SHROOM3, SI, SIGMAR1, SIRPA, SKP2, SLA2, SLBP, SLC12A2, SLC16A1, SLC1A1, SLC1A5, SLC22A11, SLC22A23, SLC24A4, SLC25A22, SLC25A28, SLC25A37, SLC25A39, SLC25A46, SLC2A1, SLC2A4, SLC2A4RG, SLC2A7, SLC35B1, SLC35F3, SLC35G2, SLC38A1, SLC38A4, SLC39A8, SLC44A4, SLC6A12, SLC6A15, SLC6A2, SLC71A2, SLC75A1, SLC7A5, SLC7A6, SLCO4C1, SLIT1, SLPI, SMAD2, SMAD3, SMAD5, SMARCC1, SMARCC2, SMARCD3, SMC1A, SMC2, SMC4, SMG8, SMG9, SMPD3, SMS, SMURF1, SNAI2, SNAPC2, SNRPA, SNRPD2, SNTB1, SNX5, SNX6, SOCS1, SORD, SORL1, SOS1, SOWAHA, SOX18, SOX2, SOX4, SOX6, SPACA7, SPAG16, SPAG5, SPATA2L, SPDYA, SPHK1, SPI1, SPINT2, SPMIP10, SPON1, SPP1, SPRY1, SPSB3, SPTAN1, SQSTM1, SRGN, SRMS, SRSF1, SRXN1, SSR1, SSRP1, SSTR2, SSX2IP, ST3GAL4, ST3GAL5, ST8SIA3, STAC, STAG1, STARD6, STAT4, STAU2, STC1, STC2, STK10, STK17A, STK17B, STK33, STK4, STMN3, STRAP, STRBP, STRN3, STX11, STX1B, STX7, SUB1, SULT1A4, SULT1C2, SULT2B1, SUMO2, SUN1, SUPT6H, SVEP1, SVIL, SYCP1, SYCP3, SYK, SYNCRIP, SYNE2, SYT17, SYT2, SYT6, TAAR5, TAB2, TACC3, TAF11, TAF1C, TAF3, TAGLN2, TAGLN3, TALDO1, TANC2, TAP1, TAPBP, TAPT1, TARS2, TASP1, TATDN1, TBC1D10C, TBCD, TCEAL2, TCERG1, TCF7, TCF7L2, TCHHL1, TCL1B, TCN1, TCP1, TEC, TECR, TEFM, TELO2, TENM2, TERF2, TESPA1, TEX13B, TFAP2C, TFDP1, TFE3, TFF1, TFPI2, TFRC, TGFB2, TGFBI, TGM2, TGOLN2, THRA, THTPA, THY1, TIA1, TIAL1, TIE1, TIMM8A, TIMP1, TIMP2, TIPIN, TJP1, TK1, TKT, TLE3, TLN1, TLR1, TM2D2, TM4SF1, TM7SF3, TMBIM1, TMBIM6, TMC6, TMCC3, TMED6, TMEM115, TMEM127, TMEM131, TMEM141, TMEM14C, TMEM150A, TMEM164, TMEM176A, TMEM218, TMEM223, TMEM248, TMEM260, TMEM64, TMEM97, TMPRSS11A, TMPRSS3, TMSB4X, TMTC4, TNC, TNFAIP3, TNFRSF1A, TNFRSF1B, TNFRSF6B, TNIK, TNNT1, TNNT2, TNPO3, TNRC6A, TOMM70, TOP1, TOP2A, TOP2B, TOPBP1, TOR3A, TPBG, TPD52L1, TPM4, TPO, TPR, TRAF1, TRAF5, TRAK1, TRAPPC6A, TREX1, TRIAP1, TRIB2, TRIM14, TRIM22, TRIM28, TRIM29, TRIM36, TRIM39, TRIM59, TRIP13, TRPC6, TSC22D1, TSC22D4, TSFM, TSPAN3, TSR3, TTK, TTLL5, TTYH2, TUBA4A, TUBB, TUBB2B, TUBB3, TUBB8, TUSC1, TUT4, TWIST1, TXN, TXNDC12, TXNDC16, TXNIP, TYR, UAP1, UBA52, UBE2C, UBE2E2, UBE2J1, UBE2N, UBE2S, UBE3A, UBE4B, UBP1, UBTF, UCHL1, UCK2, UCP2, UGCG, UGP2, UGT1A6, UGT2B17, UNC119B, UNG, UQCRH, USF2, USO1, USP25, USP8, VAMP2, VAT1, VAV2, VCAM1, VCAN, VCL, VDR, VEGFA, VGLL4, VIM, VIPAS39, VPREB1, VPS13B, VTCN1, WASL, WDR77, WDR82, WDR90, WFS1, WNT11, WNT4, WNT5A, WNT6, WWOX, XAF1, XK, XPNPEP1, XRCC5, XRCC6, YAF2, YARS2, YBX3, YES1, YIPF5, YWHAE, YWHAQ, ZAP70, ZBTB11, ZBTB3, ZC3H4, ZC3H7B, ZC3HAV1, ZFHX3, ZFP36L1, ZFP36L2, ZFP91, ZFR, ZFTA, ZIC3, ZKSCAN3, ZKSCAN7, ZMAT4, ZMIZ1, ZNF239, ZNF286A, ZNF30, ZNF384, ZNF418, ZNF562, ZNF672, ZNF747, ZNF787, ZNF799, ZW10
